Paper: PMC11675247
Source: Rummagene, which extracts columns of genes from supplementary tables. Genes are given as human symbols even where the study used another organism, and not in the table's order.

Column: epigenomes-08-00045.nxml-Table_3-DMG
Genes (10): MT-ATP6, ADCY3, ZNF557, AKT1, MRPL28, STUB1, RUVBL1, F2, MAP2K1, MT-CO1
